Source: Rummagene, which extracts columns of genes from supplementary tables. Genes are given as human symbols even where the study used another organism, and not in the table's order.

Genes (341): AASDH, ABCB7, ABCC5, ABCG1, ACIN1, ACSL1, ADD3, ADORA2A, AK9, AKAP13, ANAPC4, ANKHD1, ANKRD13A, AP1G2, APPL2, ARHGAP17, ARHGAP25, ARHGAP9, ARMCX5-GPRASP2, ATAD1, ATF1, ATF2, ATP2C1, ATP6V1A, BAZ1A, BBS2, BCLAF1, BRD9, BUB1B, C1D, CACUL1, CAPZA1, CASP8, CAT, CCDC191, CCDC88A, CCNDBP1, CD2BP2, CD300LF, CD53, CD72, CDC27, CDC7, CDCA2, CDK8, CELF2, CEP135, CHD9, CLINT1, CNTRL, COASY, COBLL1, COG1, COG5, COIL, COPB2, COPG2, COPS2, CR2, CRBN, CXXC1, CYLD, DCAF16, DCTN4, DDHD2, DDX19A, DDX5, DENND4A, DHX15, DHX29, DLST, DMTF1, DNAJA2, DNAJA4, DNAJC3, DOCK10, DOCK2, DPH5, DYNC1I2, DYNLL1, DYRK4, DZIP3, ECT2, EFTUD2, EI24, EIF3E, ELAC2, ELF1, ELP2, ENO1, ENOSF1, ENOX2, ENTPD1, EP400, ERCC3, ERGIC3, EXOSC10, EZH2, FAM171A1, FAR2, FASTKD2, FCRL1, FCRL2, FDPS, FIG4, FOXP1, G2E3, GALK2, GATD3, GCA, GCC2, GEN1, GGNBP2, GLRX2, GNPTAB, GPCPD1, GPHRA, GPX1, GSAP, GTF2I, GTF2IRD2B, GUSB, HECTD2, HELLS, HELQ, HLA-A, HLA-E, HLTF, HNRNPH1, HNRNPH3, HSPA14, HTT, IARS1, IMMT, INSIG1, IRAK3, ITFG1, ITGAM, KANSL2, KANSL3, KIF23, KPNA1, KPNA2, LAS1L, LAX1, LIN52, LRRCC1, LSG1, LUC7L3, LYZ, MAP3K7, MAP3K8, MBD4, MBOAT2, METTL5, MFN1, MFSD2B, MFSD6, MIA3, MINDY4, MMS19, MMUT, MS4A1, MYCBP, MYL4, MYNN, NAA16, NAIP, NAPB, NDRG3, NDUFAF5, NECAP1, NET1, NFE2L2, NFYA, NME8, NOL11, NONO, NOP58, NOSIP, NSMCE4A, NUCB2, NUP88, OAS1, ORAI2, OSBPL9, OXA1L, PABIR2, PACRGL, PARP2, PBX3, PDHX, PGBD1, PHGDH, PHKB, PIP5K1B, PKM, PNN, POC1B, PPM1M, PPP1R12A, PPP2R5A, PPP4R3B, PPP6R3, PRPF38A, PRPF38B, PRPF40A, PSME3IP1, PSTPIP1, PTGS1, PTPN22, PTPN7, RAB1A, RASA2, RBM18, RBM25, RDX, RECQL, RFFL, RHNO1, RIOK1, RNF2, RNF20, RNF38, RPF1, RPRD1A, RSRP1, RTF1, RUBCNL, RWDD4, S100A8, SAFB2, SAMHD1, SASS6, SDHA, SEC31A, SELP, SEPSECS, SEPTIN1, SEPTIN2, SEPTIN6, SEPTIN7, SERBP1, SETD4, SF3B1, SLA, SLC11A2, SLC25A13, SLC33A1, SLC36A4, SLC38A1, SLC3A2, SLC43A2, SLC4A1AP, SLC7A7, SLC9B2, SLTM, SMAP2, SMARCA5, SMNDC1, SNRPN, SNW1, SOAT1, SON, SP140, SPART, SRP19, SRSF1, SSBP1, SSRP1, STAT4, STAU1, STAU2, STIM1, STRADA, STRADB, STXBP2, SUGP1, SUN1, SUPT20H, SYF2, SYK, SYNE1, TAF2, TAOK3, TBC1D15, TENT5C, TFRC, THOC1, TIMP1, TLR2, TMCC2, TMEM14C, TMX3, TNFAIP3, TNPO3, TOR1AIP2, TPP2, TPR, TPT1, TPX2, TRIM37, TRIP12, TRMT13, TTI1, TTK, TUT4, TYMP, UBC, UBXN2A, UCKL1, UQCC1, USP15, UXS1, VEZT, VPS8, VTI1A, WASHC4, WASHC5, WNT16, XAF1, YIPF5, YWHAB, ZBED5, ZC3H11A, ZDHHC13, ZFAND5, ZFAND6, ZNF107, ZNF18, ZNF41, ZNF410, ZNF548, ZNF559-ZNF177, ZNF561, ZNF654, ZNF671, ZNF737, ZNF860, ZNF880, ZNF91
Column: Supplemental_Table_S2.xlsx-union_ASEs_called_in_each_group-Unnamed_0

Genes (509): AASDH, ABCB7, ABCC5, ABCG1, ABTB1, ACSL1, ADAM28, ADD3, ADTRP, AK9, ALOX5, ANK1, ANKHD1, ANKLE2, ANKZF1, ANLN, AP1G2, APPL2, ARFGAP3, ARHGAP25, ARHGAP9, ARHGEF6, ARID4B, ARMCX5-GPRASP2, ARRDC3, ATAD1, ATF1, ATF7IP, ATL2, ATP5F1B, BAG6, BAZ1A, BBS2, BCL2L1, BICD1, BNIP3, BRCA1, BRD9, BRWD1, BTN2A1, BUB1B, BZW1, C1D, CALM1, CARD8, CARS1, CASC3, CASD1, CCDC18, CCDC66, CCDC88A, CCNC, CCNT2, CCT2, CD2BP2, CD300LF, CD36, CD69, CD72, CDC27, CDC7, CDK17, CDK5RAP1, CDK8, CELF2, CENPC, CEP135, CEP43, CEP63, CFH, CHURC1, CIAO1, CITED2, CKAP2, CLCC1, CLINT1, CLSPN, CNOT2, CNTRL, COASY, COBLL1, COG1, COPS2, COPS3, CPSF3, CR2, CREBZF, CRLF3, CRNKL1, CSDE1, CSRNP1, CTNNAL1, CXXC1, CYLD, DCAF16, DCK, DDHD2, DDX23, DDX46, DDX5, DDX50, DEK, DENND4A, DGCR2, DHRS9, DHX29, DLST, DNAJA2, DNAJA4, DNAJC3, DOCK10, DOP1B, DPH5, DPY19L4, DSN1, DYNC1I2, DYNLL1, DYRK4, DZANK1, DZIP3, E2F7, ECT2, EFTUD2, EI24, EIF2S3, EIF3E, EIF4B, ELF1, ELP2, ENOPH1, ENOSF1, ENOX2, ENTPD1, EP400, ERGIC3, EXOC5, EXOSC10, FAR2, FASTKD1, FASTKD2, FBXL5, FBXO21, FCRL1, FCRL2, FDPS, FERMT3, FGGY, FIG4, FLT3, FMNL1, FNBP4, FOXP1, FYRD1, G2E3, GABPA, GABPB2, GALK2, GATD3, GCA, GCC2, GCLC, GDAP1, GEN1, GGNBP2, GK5, GNL2, GOPC, GPCPD1, GPR171, GPS2, GPX1, GSAP, GTF2H2C_2, GTF2I, GTF2IRD2, GTF2IRD2B, GTF3C2, GUCY1B1, GUK1, HACL1, HECTD2, HELLS, HELQ, HIF1A, HLA-A, HLTF, HMGCR, HNRNPA2B1, HNRNPH1, HNRNPR, HSPBP1, HYCC2, HYI, ICA1, IFI16, IFI44L, IKZF5, IL17RB, IMMT, INTS13, INTS7, IRAK3, ITFG1, ITPR1, IVNS1ABP, KANSL3, KIF20A, KLC1, KLHDC4, KMO, KPNA1, KTN1, LAX1, LCP1, LETMD1, LIN9, LRRCC1, LSG1, LSM8, LUC7L2, LYZ, MAP3K7, MARCHF6, MARS1, MBD4, MBOAT2, MECOM, MED30, MED6, METTL13, METTL3, METTL5, MFN1, MFSD2B, MICAL1, MID1IP1, MINDY4, MLH3, MLLT3, MMS19, MRFAP1L1, MRPS9, MS4A1, MTIF2, MYCBP, MYL4, MYNN, MZB1, NAA16, NAIP, NAP1L4, NASP, NCAPG, NDRG3, NDUFAF5, NEMF, NET1, NFE2L2, NFYA, NME8, NOL9, NONO, NOP56, NOP58, NRDC, NSMCE4A, NT5C3A, NUCB2, NUP88, OAS1, OFD1, ORAI2, OXA1L, PABIR2, PACRGL, PARG, PARPBP, PBXIP1, PCMTD1, PCSK7, PCYT1A, PDHX, PDLIM7, PELI1, PEX1, PGBD1, PHF20L1, PHKB, PHTF2, PIP5K1B, PML, PMPCB, PNISR, PNN, POC1B, POLG, POLR3C, PPIG, PPM1M, PPOX, PPP1R12A, PPP2R5A, PPP4R3B, PPP6R3, PRDM4, PRMT2, PRPF38A, PRPF38B, PRPF40A, PSMC6, PSMD1, PSME3IP1, PSTPIP1, PTCD3, PTPN22, PTPN7, PTPRE, PUM1, RAD21, RALGAPA2, RALGPS2, RANBP6, RASA2, RASGRP3, RBM17, RBM18, RBM39, RBM41, RDX, RECQL, RHNO1, RIGI, RIOK1, RMC1, RNF146, RNF2, RPL24, RPL27A, RPL30, RPL4, RPL5, RPRD1A, RPS15A, RPS6KA3, RPS6KB1, RRN3, RUBCNL, RUMY2, RWDD4, S100A8, SCAF11, SCLT1, SEC23A, SEC31A, SELP, SENP7, SEPSECS, SEPTIN2, SEPTIN6, SEPTIN7, SERBP1, SERINC1, SETD4, SGO2, SLC16A9, SLC22A15, SLC25A13, SLC2A3, SLC30A9, SLC33A1, SLC36A4, SLC38A9, SLC3A2, SLC41A1, SLC4A1AP, SLC7A7, SLC7A8, SLC9B2, SLFN12, SLTM, SMAP2, SMARCA5, SMNDC1, SNRNP27, SNRPN, SNW1, SNX17, SP100, SP140, SPART, SPRTN, SPTBN1, SRSF10, SRSF11, SRSF4, SSRP1, STAP1, STAT2, STAT4, STAU1, STAU2, STIL, STIM1, STK16, STK26, STN1, STXBP2, SUN1, SUPT16H, SYF2, SYNCRIP, SYNE1, SYVN1, TAF2, TANGO2, TBC1D15, TCF25, TCF7L2, TCIRG1, TCP11L1, TFEC, TFRC, THADA, THOC1, TLR2, TMCC2, TMEM14C, TMEM175, TMEM214, TMEM63A, TMX3, TNFAIP3, TNIP1, TNPO3, TOR1AIP2, TP53BP1, TPP2, TPT1, TPX2, TRAF6, TRAPPC11, TRAPPC6B, TRAPPC8, TREM1, TRIB2, TRIM37, TRIM38, TRIP12, TRMT13, TTI1, TTK, TTLL3, TUT4, UBA7, UBAP1, UBC, UBXN2A, UCHL5, UCKL1, UHRF2, UPF3B, UQCC1, UROD, USP15, USP28, USP38, USP39, USP8, UXS1, VEZT, VPS52, VPS8, WASHC2C, WASHC4, WASHC5, WDR45B, WWP1, XAF1, XPC, YWHAB, YY1AP1, ZBED5, ZC3H11A, ZC3HC1, ZDHHC16, ZDHHC21, ZFAND5, ZFYVE19, ZFYVE27, ZMYM4, ZNF107, ZNF207, ZNF266, ZNF41, ZNF410, ZNF468, ZNF473, ZNF493, ZNF530, ZNF548, ZNF559-ZNF177, ZNF561, ZNF583, ZNF638, ZNF671, ZNF737, ZNF860, ZNF91, ZWILCH
Column: Supplemental_Table_S4.xlsx-ASEs_called_in_all-gene

Genes (259): AASDH, ABCB7, ABCC5, ADAM28, AK9, ALOX5, ANKHD1, ANLN, APPL2, ARHGAP25, ARID4B, ATAD1, ATF1, BCL2L1, BNIP3, BRCA1, BRD9, BTN2A1, BUB1B, C1D, CASD1, CCDC66, CCNT2, CD72, CDC27, CDC7, CDK5RAP1, CDK8, CELF2, CEP135, CFH, CHURC1, CIAO1, CLCC1, CLINT1, CLSPN, CNOT2, CNTRL, COASY, COBLL1, COG1, CREBZF, CRLF3, CSDE1, CTNNAL1, CXXC1, CYLD, DCAF16, DDHD2, DDX5, DDX50, DEK, DGCR2, DHX29, DLST, DNAJA4, DNAJC3, DOCK10, DPH5, DPY19L4, DYNLL1, DYRK4, DZANK1, DZIP3, E2F7, ECT2, EFTUD2, EI24, EIF4B, ELP2, ENOSF1, ENOX2, ERGIC3, EXOSC10, FAR2, FASTKD1, FBXL5, FBXO21, FCRL1, FCRL2, FDPS, FYRD1, GABPA, GABPB2, GALK2, GCC2, GCLC, GEN1, GGNBP2, GSAP, GTF2I, GTF2IRD2B, GUCY1B1, GUK1, HACL1, HECTD2, HELLS, HELQ, HIF1A, HLA-A, HLTF, HSPBP1, HYCC2, HYI, IKZF5, IMMT, INTS13, IRAK3, ITFG1, KANSL3, KLHDC4, KPNA1, LETMD1, LIN9, LRRCC1, LYZ, MAP3K7, MBOAT2, MECOM, MED6, METTL5, MFN1, MICAL1, MINDY4, MLH3, MMS19, MYCBP, MYL4, NAA16, NAIP, NASP, NDRG3, NDUFAF5, NET1, NFYA, NME8, NOP58, NSMCE4A, NUCB2, OAS1, ORAI2, OXA1L, PABIR2, PACRGL, PARG, PDHX, PDLIM7, PGBD1, PHKB, PHTF2, PIP5K1B, PPM1M, PPOX, PPP2R5A, PPP4R3B, PPP6R3, PRDM4, PRPF38A, PRPF38B, PSMD1, PSTPIP1, PTPN7, RASA2, RBM18, RDX, RHNO1, RIOK1, RNF146, RNF2, RPS6KA3, RPS6KB1, RUBCNL, RWDD4, S100A8, SCLT1, SEC23A, SEPSECS, SEPTIN2, SEPTIN6, SERBP1, SETD4, SLC16A9, SLC2A3, SLC33A1, SLC36A4, SLC38A9, SLC3A2, SLC7A7, SLTM, SMNDC1, SNRPN, SNW1, SP140, SRSF11, SRSF4, STAU1, STAU2, STIL, STIM1, STK26, SUN1, SYF2, SYVN1, TAF2, TCF25, TCF7L2, TCP11L1, TFRC, THADA, THOC1, TMCC2, TMEM14C, TMEM63A, TMX3, TNIP1, TNPO3, TOR1AIP2, TPP2, TPT1, TRAPPC11, TRAPPC6B, TRIM37, TRIP12, TRMT13, TTI1, TTK, TUT4, UBA7, UBXN2A, UHRF2, UPF3B, USP15, USP28, USP39, UXS1, VEZT, VPS8, WASHC4, WASHC5, YWHAB, ZBED5, ZC3H11A, ZDHHC16, ZDHHC21, ZFAND5, ZFYVE19, ZFYVE27, ZMYM4, ZNF266, ZNF41, ZNF410, ZNF468, ZNF530, ZNF548, ZNF559-ZNF177, ZNF561, ZNF638, ZNF671, ZNF91
Column: Supplemental_Table_S4.xlsx-3_AS_called_in_all-gene

Paper: PMC11610591
